Paper: PMC8957442
Gene lists read by software from the paper's tables and supplementary files (Rummagene). Names were converted to human gene symbols, whatever the organism studied; row order is not kept.

Column: JO2022-6571272.nxml--Variables
Caption: KLF4, KLF5, and KLF6 were significantly associated with better OS in patients with CRC (**Table 1**)  Univariate Cox proportional hazard regression analysis of KLF members and clinicopathologic features for overall survival in CRCHRAgeGenderTNMKLF2KLF3KLF4KLF5KLF6KLF14KLF15KLF17
Genes (10): KLF15, KLF17, KLF6, KLF14, TBXT, KLF4, KLF2, HR, KLF3, KLF5

Column: 6571272.f1.docx-0-Gene
Caption: Table S1: significant changes in KLF expression in transcription level between CRC and normal samples (ONCOMINE database)  Click here for additional data file
Genes (10): KLF7, KLF2, KLF10, KLF8, KLF6, KLF13, KLF4, KLF12, KLF9, KLF3
